Gene lists read by software from the paper's tables and supplementary files (Rummagene). Names were converted to human gene symbols, whatever the organism studied; row order is not kept.

Genes (8): SRC AKT1 PTGS2 ESR1 MAPK1 GSK3B TP53 HSP90AA1
Column: mmc1.docx-2-Gene

Paper: PMC13635498
